Paper: PMC7454977
Source: Rummagene, which extracts columns of genes from supplementary tables. Genes are given as human symbols even where the study used another organism, and not in the table's order.

Column: pone.0238183.s002.xlsx-Sheet1-SYMBOL
Caption: for all high/moderate variants. The initial run results can be found in supporting information **S2 File**  Initial, combined results from the variant effect predictor.(XLSX)  Click here for additional data file
Genes (99): SH3BGRL3, TMEM178A, CIC, POLR1G, RYR1, HOXB3, NME7, KRT10, DGKK, HCN1, TENM3, PLA2R1, WHRN, HDAC4, TUBGCP6, PLXND1, TSC22D1, MORN1, PRRT3, BAIAP2L2, NEFH, PELP1, LOXHD1, ZCCHC3, MLLT3, GPC1, ZNF384, EDEM1, MEFV, ATRNL1, MRPS30, RBM48, SH2B3, UBXN6, DIMT1, ATPAF2, WFDC10A, MAN1C1, CTTNBP2, NKX1-2, FOXB2, HSPG2, TTC21A, CASP7, RBFOX3, C10orf62, CSPP1, FBXO34, NOX3, NUTM1, KIF2A, ALAS1, DNMT3A, DTNB, SETD2, TMCC2, EFNB3, VANGL1, PDZRN3, TP53, TSPYL1, GRN, FANCF, PPP2R1B, MUC20, PGLYRP2, ANO3, CCSAP, ANGPTL6, PTCH1, HOXA7, ZFP36, TNP2, KRT76, TRABD2A, ZNF503, RFX1, SETX, GAS1, LRRN4, GPRASP1, PPP2CB, SYTL1, COX18, LRP3, KAT6B, ADAM22, GLS, ST6GALNAC5, PLPP6, PAX2, SEMA6B, RIOX2, PLCH1, KCNH3, KIAA1614, CHST14, EBF1, DNMT3B

Column: pone.0238183.s002.xlsx-Sheet1-HGNC_ID
Genes (12): SH3BGRL3, NUTM1, SYTL1, TSPYL1, C10orf62, DIMT1, PDZRN3, ZCCHC3, CHST14, TNP2, WFDC10A, DTNB

Column: pone.0238183.s005.xlsx-ENSCAFG00000028602-Overlapping_Gene_s
Caption: sequences for these unnamed genes against the human database are included in supporting information **S5 File**  Results of BLAST analysis for unknown genes.(XLSX)  Click here for additional data file
Genes (27): CERKL, MAP2K5, DNAH11, UNC13B, CEP128, DLG2, METTL16, MBP, EIF5B, ADAMTSL1, TRAPPC9, MACROD2, RALYL, RARB, RASGRF2, TTC3, DTNBP1, SEMA5A, GABBR2, DYNC2H1, VTCN1, ACYP2, ENOX1, NTSR1, CALCB, DCAF8L2, LPIN1

Column: pone.0238183.s005.xlsx-ENSCAFG00000029963-Overlapping_Gene_s
Genes (28): FAM241A, SRBD1, STAT4, GPATCH2L, RYK, CTDSPL, HMCN1, DACH2, CD200R1, RPS6KC1, KLHL7, HFM1, MBD5, TMEM108, NAV2, METTL15, HHAT, TFDP2, MAPK10, EHHADH, PLA2G4A, SCN8A, EPHA6, PLCH1, CBR4, WDPCP, DMXL2, CPA6

Column: pone.0238183.s005.xlsx-ENSCAFG00000030928-Overlapping_Gene_s
Genes (25): TMCO4, NDUFS6, RGS7, KIAA0319L, RAP1B, ZNF487, ACOT7, DAB1, EIF2B3, ARNT, ATP1A4, AIDA, EIF4G3, IGSF21, KDF1, JMJD1C, C1orf21, TMEM51, ATP8B2, EVI5, ALDH9A1, KAZN, ZC3H13, SPOCK1, CAPN13

Column: pone.0238183.s005.xlsx-ENSCAFG00000031464-Overlapping_Gene_s
Genes (16): ADRA2C, APLP2, ATP8A2, GPRC5B, ARHGAP23, RASGEF1A, IQSEC1, RBCK1, CORO1B, STMN3, CSPG5, SLC6A9, CHID1, ITPR3, CELF4, MAPK8IP1

Column: pone.0238183.s005.xlsx-ENSCAFG00000032540-Overlapping_Gene_s
Genes (22): TNN, SLC30A10, MAML1, DOCK8, ARID4B, BMP6, ARHGAP10, GAS2, SCUBE2, RAB3B, AGAP1, ZFP57, RORA, GALNT15, PTPN22, CGGBP1, GRIK2, STAC, SMAP2, SHISAL2A, SULT6B1, DZIP1L

Column: pone.0238183.s003.xlsx-Sheet1-SYMBOL
Caption: additional run of the VEP of the variants can be found in supporting information **S3 File**  Results from the additional run of the variant effect predictor (includes HGVS naming).(XLSX)  Click here for additional data file
Genes (161): VIM, COL17A1, PPP2CB, DGKK, ATRNL1, CEMIP, GJB6, VANGL1, RFK, NEFH, PPP2R1B, POLR1G, PLPP6, TUBGCP6, CBFA2T3, CASD1, ZFP36, TSPYL1, PLXNA1, VWDE, HAUS5, TRIM29, MARVELD3, PLXND1, ST14, CALY, AP3B1, HCN1, RGS19, FGF5, OXSR1, CASP7, ADAM22, SEMA6B, TSC22D1, ANGPTL6, MAF, BRAT1, PLCH1, PCDH17, DRAP1, PLSCR3, L3MBTL1, TENM3, ZNG1A, RPL3L, MLLT3, MAN1C1, KIF2A, SLC2A1, HDAC4, CCNL1, TIAM2, LRRN4, HEG1, NEIL1, CTTNBP2, GLS, CHST14, PON2, ECT2L, RFX1, ACAA1, SESN1, LAT, GPR26, TMEM259, AAK1, HDAC9, GAS1, HELLS, GSTO2, TP53, SETX, RBM48, USF2, AVP, MAP3K7CL, RBFOX3, GLCCI1, KIAA1614, FBXO34, GDF10, PDZRN3, MUC20, AGAP3, HSPG2, KIRREL1, TCF7, TBX19, EBF3, GPRASP1, SPATA1, EBF1, MICAL1, CTBP2, DDX11, SPCS3, KLHL2, EFNB3, KCNH3, PON3, ZNF384, SH2B3, ANO3, MAL, WHRN, NME7, CBX7, MYF5, MRPS30, GRAMD2A, NPY, ALAS1, PGBDF, IDNK, PELP1, BTG2, TNIP3, CIC, HOXB3, MRRF, ST6GALNAC5, TRABD2A, ACSM4, PCARE, EVA1A, BCAT1, PFAS, DPYS, PTCH1, LOXHD1, KCNQ1, CABCOCO1, GRN, MKI67, KAT6B, NCOA7, FAM110C, NRIP1, SETD2, PLA2R1, WFDC10A, MMP21, ZNF503, NKX1-2, EDEM3, CSPP1, ST6GALNAC1, GPRC5D, ICA1, FANCF, RYR1, COX18, TMCC2, FOXB2, ENPP7, DNMT3B, RARG, KRT10, PRRT3

Column: pone.0238183.s003.xlsx-Sheet1-HGNC_ID
Genes (13): DDX11, RPL3L, FAM110C, WFDC10A, CCNL1, TSPYL1, PGBDF, BRAT1, DRAP1, ECT2L, MAF, GSTO2, ACSM4
